Paper: PMC6387057
Source: Rummagene, which extracts columns of genes from supplementary tables. Genes are given as human symbols even where the study used another organism, and not in the table's order.

Column: ijms-20-00690.nxml--Gene
Caption: frequently mutated genes, together with affected tissues and actual occurring mutations, are listed in **Table 4**  Summary of most frequently mutated mTOR related genes and affected tissues. The mutational frequencies are highlighted in grey, if >1%AKT1eIF4gmTORNF1PIK3CAPIK3CGPIK3R1PKC betaPTENRaptorRictorTP53TSC1TSC2VHL
Genes (10): AKT1, NF1, PIK3CA, PIK3CG, PIK3R1, PTEN, TP53, TSC1, TSC2, VHL

Column: ijms-20-00690-s001.xlsx-Tabelle1-Unnamed_1
Caption: Click here for additional data file
Genes (300): ABL1, ACVR1B, AKT1, AKT2, AKT3, ALK, ALOX12B, AMER1, APC, AR, ARAF, ARFRP1, ARID1A, ASXL1, ATM, ATR, ATRX, AURKA, AXIN1, AXL, BAP1, BARD1, BCL2, BCL2L1, BCL2L2, BCL6, BCOR, BCORL1, BRAF, BRCA1, BRCA2, BRD4, BRIP1, BTG1, BTG2, BTK, CALR, CARD11, CASP8, CBFB, CBL, CCND1, CCND2, CCND3, CCNE1, CD22, CD274, CD70, CD79A, CD79B, CDC73, CDH1, CDK12, CDK4, CDK6, CDK8, CDKN1A, CDKN1B, CDKN2A, CDKN2B, CDKN2C, CEBPA, CHEK1, CHEK2, CIC, CREBBP, CRKL, CSF1R, CSF3R, CTCF, CTNNA1, CTNNB1, CUL3, CUL4A, CXCR4, CYP17A1, DAXX, DDR1, DDR2, DIS3, DNMT3A, DOT1L, EED, EGFR, EP300, EPHA3, EPHB1, EPHB4, ERBB2, ERBB3, ERBB4, ERCC4, ERG, ERRFI1, ESR1, EZH2, FANCA, FANCC, FANCL, FAS, FBXW7, FGF10, FGF12, FGF14, FGF19, FGF23, FGF3, FGF4, FGF6, FGFR1, FGFR2, FGFR3, FGFR4, FH, FLCN, FLT1, FLT3, FOXL2, FUBP1, GABRA6, GATA3, GATA4, GATA6, GNA11, GNA13, GNAQ, GNAS, GRM3, GSK3B, H3-3A, HDAC1, HGF, HNF1A, HRAS, HSD3B1, ID3, IDH1, IDH2, IGF1R, IKBKE, IKZF1, INPP4B, IRF2, IRF4, IRS2, JAK1, JAK2, JAK3, JUN, KDM5A, KDM5C, KDM6A, KDR, KEAP1, KEL, KIT, KLHL6, KMT2A, KMT2D, KRAS, LTK, LYN, MAF, MAP2K1, MAP2K2, MAPK1, MCL1, MDM2, MDM4, MED12, MEF2B, MEN1, MERTK, MET, MITF, MKNK1, MLH1, MPL, MRE11, MSH2, MSH3, MSH6, MST1R, MTAP, MTOR, MUTYH, MYCL, MYCN, MYD88, NBN, NF1, NF2, NFE2L2, NFKBIA, NKX2-1, NOTCH1, NOTCH2, NOTCH3, NPM1, NRAS, NSD2, NSD3, NT5C2, NTRK1, NTRK2, NTRK3, P2RY8, PALB2, PARP1, PARP2, PARP3, PAX5, PBRM1, PDCD1, PDCD1LG2, PDGFRA, PDGFRB, PDK1, PIK3C2B, PIK3C2G, PIK3CA, PIK3CB, PIK3R1, PIM1, PMS2, POLD1, POLE, PPARG, PPP2R1A, PPP2R2A, PRDM1, PRKAR1A, PRKCI, PRKN, PTCH1, PTEN, PTPN11, PTPRN2, QKI, RAC1, RAD21, RAD51, RAD51B, RAD51C, RAD51D, RAD52, RAD54L, RAF1, RARA, RB1, RBM10, REL, RET, RICTOR, RNF43, ROS1, RPTOR, SDHA, SDHB, SDHC, SDHD, SETD2, SF3B1, SGK1, SMAD2, SMAD4, SMARCA4, SMARCB1, SMO, SNCAIP, SOCS1, SOX2, SOX9, SPEN, SPOP, SRC, STAG2, STAT3, STK11, SUFU, SYK, TBX3, TEK, TENT5C, TET2, TGFBR2, TIPARP, TNFAIP3, TP53, TSC1, TSC2, TYRO3, U2AF1, VEGFA, VHL, WT1, XPO1, XRCC2, ZNF217, ZNF703

Column: ijms-20-00690-s001.xlsx-Tabelle1-Unnamed_2
Caption: Click here for additional data file
Genes (148): ABCB1, ABCC2, ABL1, ABL2, AKT1, AKT2, AKT3, ALK, APC, ASXL1, ATM, ATRX, BRAF, BRCA1, BRCA2, CBL, CDA, CDH1, CDKN2A, CDKN2B, CEBPA, CHD7, CHIC2, CREBBP, CRLF2, CSF1R, CTNNB1, CYP19A1, CYP2A6, CYP2B6, CYP2C19, CYP2C9, CYP2D6, DDR1, DDR2, DDX3X, DNMT3A, DPYD, EGFR, ERBB2, ERBB3, ERBB4, ERG, ESR1, ESR2, EZH2, FBXW7, FGFR1, FGFR2, FGFR3, FGFR4, FLT1, FLT3, FLT4, FSTL5, GNA11, GNAQ, GNAS, GSTP1, H3-3A, HNF1A, HRAS, IDH1, IDH2, IKZF1, IL2RA, IL2RB, IL2RG, INPP4B, JAK1, JAK2, JAK3, KDM6A, KDR, KIT, KMT2A, KRAS, LAMA2, LCK, LTK, MAP2K1, MAP2K2, MAP2K4, MAP3K1, MAPK1, MED13, MET, MLH1, MPL, MST1R, MTOR, MYC, MYD88, NELL2, NF1, NOTCH1, NPM1, NRAS, PDGFRA, PDGFRB, PHF6, PIK3CA, PIK3R1, PSMB1, PSMB2, PSMB5, PSMD1, PSMD2, PTCH1, PTEN, PTPN11, RAF1, RARA, RARB, RB1, RET, ROS1, RPS6KB1, RUNX1, RXRA, RXRB, SHH, SHOC2, SLC22A1, SLC22A2, SLC31A1, SLC34A2, SLC45A3, SMAD4, SMARCA4, SMARCB1, SMO, SNCAIP, SOS1, SPRED1, SRC, STK11, SUFU, TAS2R38, TET2, TP53, TRRAP, TYK2, UGT1A1, VHL, WT1, YES1, ZMYM3

Column: ijms-20-00690-s001.xlsx-Tabelle1-Unnamed_3
Caption: Click here for additional data file
Genes (142): AIP, AKT1, ALK, ANTXR1, APC, ASCC1, ATM, ATR, AXIN2, BAP1, BARD1, BLM, BMPR1A, BRCA1, BRCA2, BRIP1, BUB1B, CD96, CDC73, CDH1, CDK4, CDKN1B, CDKN2A, CHEK1, CHEK2, CYLD, CYP21A2, DDB2, DICER1, DIS3L2, DKC1, EHBP1, EPCAM, EPHB2, ERCC2, ERCC3, ERCC4, ERCC5, ERCC6, ESCO2, EXT1, EXT2, FAH, FANCA, FANCB, FANCC, FANCD2, FANCE, FANCF, FANCG, FANCI, FANCL, FANCM, FH, FLCN, GALNT12, GATA2, GLI3, GLMN, GPC3, HFE, HRAS, KDR, KIF1B, KIT, KLHDC8B, LIG4, LYST, MAX, MC1R, MEN1, MET, MITF, MLH1, MLH3, MRE11, MSH2, MSH6, MSMB, MSR1, MTAP, MUTYH, NBN, NDUFA13, NF1, NF2, NTRK1, PALB2, PALLD, PDE11A, PDGFRA, PIK3CA, PMS2, POLD1, POLE, POLH, POU6F2, PRKAR1A, PTCH1, PTCH2, PTEN, RAD50, RAD51B, RAD51C, RAD51D, RB1, RECQL4, RET, RHBDF2, RNASEL, RSPO1, RTEL1, RUNX1, SBDS, SDHA, SDHAF2, SDHB, SDHC, SDHD, SLX4, SMAD4, SMARCA4, SMARCB1, STK11, SUFU, TERT, TGFBR1, TINF2, TMC6, TMC8, TMEM127, TP53, TSC1, TSC2, UROD, VHL, WAS, WRN, WT1, XPA, XPC, XRCC3

Column: ijms-20-00690-s001.xlsx-Tabelle1-Unnamed_4
Caption: Click here for additional data file
Genes (124): ACVR1B, ACVR2A, AJUBA, AKT1, APC, AR, ARHGAP35, ARID1A, ARID5B, ASXL1, ATM, ATR, ATRX, AXIN2, B4GALT3, BAP1, BRAF, BRCA1, BRCA2, CBFB, CCND1, CDH1, CDK12, CDKN1A, CDKN1B, CDKN2A, CDKN2C, CEBPA, CHEK2, CTCF, CTNNB1, DNMT3A, EGFR, EGR3, EIF4A2, ELF3, EP300, EPHA3, EPHB6, EPPK1, ERBB4, ERCC2, EZH2, FBXW7, FGFR2, FGFR3, FLT3, FOXA1, FOXA2, GATA3, H1-2, H2BC5, H3-5, HGF, IDH1, IDH2, KDM5C, KDM6A, KEAP1, KIT, KMT2B, KMT2C, KMT2D, KRAS, LIFR, LRRK2, MAP2K4, MAP3K1, MAPK8IP1, MECOM, MTOR, NAV3, NCOR1, NF1, NFE2L2, NFE2L3, NOTCH1, NPM1, NRAS, NSD1, PBRM1, PCBP1, PDGFRA, PHF6, PIK3CA, PIK3CG, PIK3R1, POLQ, PPP2R1A, PRX, PTEN, PTPN11, RAD21, RB1, RPL22, RPL5, RUNX1, SETBP1, SETD2, SF3B1, SIN3A, SMAD2, SMAD4, SMC1A, SMC3, SOX17, SOX9, SPOP, STAG2, STK11, TAF1, TBL1XR1, TBX3, TET2, TGFBR2, TLR4, TP53, TSHZ2, TSHZ3, U2AF1, USP9X, VEZF1, VHL, WT1

Column: ijms-20-00690-s001.xlsx-Tabelle1-Unnamed_5
Caption: Click here for additional data file
Genes (67): ABL1, AKT1, ALK, APC, ATM, AURKA, BRAF, CCND1, CCNE1, CDH1, CDK4, CDKN2A, CSF1R, CTNNB1, DDR2, EGFR, ERBB2, ERBB3, ERBB4, ESR1, EZH2, FBXW7, FGFR1, FGFR2, FGFR3, FLT3, FOXL2, GNA11, GNAQ, GNAS, H3-3A, HNF1A, HRAS, IDH1, IDH2, JAK2, JAK3, KDR, KIT, KRAS, MAP2K1, MDM2, MET, MLH1, MPL, MYC, MYCN, NOTCH1, NPM1, NRAS, PDGFRA, PIK3CA, PIK3R1, PTEN, PTPN11, RB1, RET, RHOA, ROS1, SMAD4, SMARCB1, SMO, SRC, STK11, TERT, TP53, VHL

Column: ijms-20-00690-s001.xlsx-Tabelle1-Unnamed_6
Caption: Click here for additional data file
Genes (56): ABL1, AKT1, ALK, APC, ATM, BRAF, CDH1, CDKN2A, CSF1R, CTNNB1, DDR2, DNMT3A, EGFR, ERBB2, ERBB4, EZH2, FBXW7, FGFR1, FGFR2, FGFR3, FLT3, FOXL2, GNA11, GNAQ, GNAS, HNF1A, HRAS, IDH1, IDH2, JAK2, JAK3, KDR, KIT, KRAS, MAP2K1, MET, MLH1, MPL, MSH6, NOTCH1, NPM1, NRAS, PDGFRA, PIK3CA, PTEN, PTPN11, RB1, RET, SMAD4, SMARCB1, SMO, SRC, STK11, TP53, TSC1, VHL

Column: ijms-20-00690-s001.xlsx-Tabelle1-Unnamed_7
Caption: Click here for additional data file
Genes (50): ABL1, AKT1, ALK, APC, ATM, BRAF, CDH1, CDKN2A, CSF1R, CTNNB1, EGFR, ERBB2, ERBB4, EZH2, FBXW7, FGFR1, FGFR2, FGFR3, FLT3, GNA11, GNAQ, GNAS, HNF1A, HRAS, IDH1, IDH2, JAK2, JAK3, KDR, KIT, KRAS, MET, MLH1, MPL, NOTCH1, NPM1, NRAS, PDGFRA, PIK3CA, PTEN, PTPN11, RB1, RET, SMAD4, SMARCB1, SMO, SRC, STK11, TP53, VHL

Column: ijms-20-00690-s001.xlsx-Tabelle1-Unnamed_8
Caption: Click here for additional data file
Genes (49): ABL1, AKT1, ALK, APC, ATM, BRAF, CDH1, CDKN2A, CSF1R, CTNNB1, EGFR, ERBB2, ERBB4, EZH2, FBXW7, FGFR1, FGFR2, FLT3, GNA11, GNAQ, GNAS, HNF1A, HRAS, IDH1, IDH2, JAK2, JAK3, KDR, KIT, KRAS, MET, MLH1, MPL, NOTCH1, NPM1, NRAS, PDGFRA, PIK3CA, PTEN, PTPN11, RB1, RET, SMAD4, SMARCB1, SMO, SRC, STK11, TP53, VHL

Column: ijms-20-00690-s001.xlsx-Tabelle1-Unnamed_9
Caption: Click here for additional data file
Genes (48): ABL1, AKT1, ALK, APC, ATM, BRAF, CDH1, CDKN2A, CSF1R, CTNNB1, EGFR, ERBB2, ERBB4, FBXW7, FGFR1, FGFR2, FGFR3, FLT3, GNA11, GNAQ, GNAS, HNF1A, HRAS, IDH1, JAK2, JAK3, KDR, KIT, KRAS, MET, MLH1, MPL, NOTCH1, NPM1, NRAS, PDGFRA, PIK3CA, PTEN, PTPN11, RB1, RET, SMAD4, SMARCB1, SMO, SRC, STK11, TP53, VHL

Column: ijms-20-00690-s001.xlsx-Tabelle1-Unnamed_10
Caption: Click here for additional data file
Genes (50): ABL1, AKT1, AKT3, ALK, AR, AXL, CCND1, CDK4, CDK6, CTNNB1, DDR2, EGFR, ERBB2, ERBB4, ERG, ESR1, ETV1, ETV4, ETV5, FGFR1, FGFR2, FGFR3, FGFR4, GNA11, GNAQ, HRAS, IDH1, IDH2, JAK1, JAK2, JAK3, KIT, KRAS, MAP2K1, MAP2K2, MET, MTOR, MYC, MYCN, NRAS, NTRK1, NTRK2, NTRK3, PDGFRA, PIK3CA, PPARG, RAF1, RET, ROS1, SMO

Column: ijms-20-00690-s001.xlsx-Tabelle1-Unnamed_11
Caption: Click here for additional data file
Genes (31): AKT1, ALK, BRAF, CCND1, CTNNB1, DDR2, EGFR, EIF1AX, ERBB2, FGFR1, FGFR2, FGFR3, GNAS, HRAS, IDH1, IDH2, KIT, KRAS, MAP2K1, MDM2, MET, NRAS, PDGFRA, PIK3CA, PTEN, RET, ROS1, STK11, TERT, TP53, TSHR

Column: ijms-20-00690-s001.xlsx-Tabelle1-Unnamed_12
Caption: Click here for additional data file
Genes (26): AKT1, ALK, APC, BRAF, CDH1, CTNNB1, EGFR, ERBB2, FBXW7, FGFR2, FOXL2, GNAQ, GNAS, KIT, KRAS, MAP2K1, MET, MSH6, NRAS, PDGFRA, PIK3CA, PTEN, SMAD4, SRC, STK11, TP53

Column: ijms-20-00690-s001.xlsx-Tabelle1-Unnamed_13
Caption: Click here for additional data file
Genes (25): AKT1, ALK, BRAF, CDKN2A, CTNNB1, DDR2, EGFR, ERBB2, ERBB4, FGFR2, FGFR3, H3-3A, H3C2, HRAS, IDH1, IDH2, KIT, KRAS, MAP2K7, MET, NRAS, PDGFRA, PIK3CA, PTEN, STK11

Column: ijms-20-00690-s001.xlsx-Tabelle1-Unnamed_14
Caption: Click here for additional data file
Genes (24): AKT1, ALK, AR, BRAF, CTNNB1, DDR2, EGFR, ERBB2, FGFR3, GNA11, GNAQ, IDH1, IDH2, KIT, KRAS, MAP2K1, MET, NRAS, PDGFRA, PIK3CA, PTEN, RET, STK11, TP53

Column: ijms-20-00690-s001.xlsx-Tabelle1-Unnamed_15
Caption: Click here for additional data file
Genes (20): ABL1, AKT1, AKT2, BRAF, EGFR, ERBB2, FGFR1, FGFR3, FLT3, HRAS, IDH1, IDH2, JAK2, KIT, KRAS, MET, NRAS, PDGFRA, PIK3CA, RET

Column: ijms-20-00690-s001.xlsx-Tabelle1-Unnamed_16
Caption: Click here for additional data file
Genes (15): AKT1, BRAF, EGFR, ERBB2, FOXL2, GNA11, GNAQ, KIT, KRAS, MET, NRAS, PDGFRA, PIK3CA, RET, TP53

Column: ijms-20-00690-s001.xlsx-Tabelle1-Unnamed_17
Caption: Click here for additional data file
Genes (8): BRAF, EGFR, IDH1, IDH2, KIT, KRAS, NRAS, PDGFRA
